Paper: PMC10908027 (part 2 of 3)
Source: Rummagene, which extracts columns of genes from supplementary tables. Genes are given as human symbols even where the study used another organism, and not in the table's order.

Column: 12967_2024_5040_MOESM2_ESM.xlsx-Table_S7-Cluster_4
Genes (1746): TCEAL7, NPR3, CAPZA1, RSRP1, RRN3, KLHDC9, RNF41, GPR39, ALX4, SLC2A12, AKIRIN1, CALHM2, EGLN3, PODNL1, PDGFRA, ZNF444, ANKRD11, RFXAP, MAP3K2, TRPC3, SH3RF3, TMEM244, SLC2A10, SLC40A1, STEAP3, PLEKHG4B, SSH3, C16orf46, SNX29, RAD50, TGM2, RAB31, SLC38A2, CACNA1A, BCAT2, TIGD7, CCN4, WASF1, SLC1A3, DUS3L, CUL5, RAPGEF2, CSF1, FLRT2, GUCY1B1, DKK3, AP4E1, SYT11, CBLN2, XAF1, NR2F1, SIDT2, TFPI, SAMD4B, SLC38A5, SHB, EN1, AKR1C2, CREB3, TCF4, MOB2, LURAP1L, CSRNP2, KMT5A, AJUBA, PLSCR4, CLK4, ALDH9A1, CSMD2, SLC22A4, SP5, JPH2, DUOXA1, KCTD6, CCNI, SERP2, COL12A1, CSTPP1, TNIP1, SLC6A9, MECOM, LMNB2, RFLNA, CDC42EP2, MARCKS, C1QTNF2, TMTC3, ASB13, INSYN2B, CACNA1C, SMU1, GRK2, HECTD2, REC8, QKI, MEST, RUFY2, RBM38, TPGS1, VSNL1, SEC31A, DSEL, CBX1, KLF8, GSE1, PABIR3, CD276, ERBIN, EPSTI1, THY1, P4HTM, HIP1R, COL6A1, PADI4, RXRA, TFPI2, VASP, ERMAP, AKTIP, MGARP, DHX29, PINLYP, LCE3A, ABCA3, IRAK2, ZG16B, PHF11, FOXN4, MID2, UTF1, SAMD14, WDFY2, KCNMA1, EHD3, TNFSF12, ZSWIM6, ADPRS, CDK13, LDB2, UBE3D, KLHDC1, MPP7, MON1B, TRIM6-TRIM34, HCFC1, ARHGAP29, PUSL1, CDCP1, NCK1, CFAP263, NTRK3, STX11, CXCL5, PDE7A, IL7R, ALDH1B1, LCAT, RAB36, NOVA2, TRIO, LYPD6B, SH3BGRL3, PLD3, ANKS3, R3HCC1, NGF, RNF26, GSTZ1, REST, COLEC12, BASP1, ZNF626, FSTL3, STAT1, APBB1IP, CEBPD, DEPP1, ZNF804A, STK17B, CEP57L1, SCML2, SH3BP5L, NR3C1, MEIS3, CXCL2, CHMP6, TMSB4Y, FAM193B, UBQLNL, PAX5, SNX13, IKZF2, METRNL, ELL2, GPX4, ZFAND4, CD163L1, ZNF618, ZNF44, HOXD11, ZNF335, GFPT2, HS3ST3B1, MAGI3, C1QL1, GSTM1, ZNF799, C1orf94, NPR2, CCL2, SFXN1, LRRC17, SOD2, TMEM130, DCUN1D2, ZNF665, CDH8, CTSO, EDIL3, FOXL1, KATNA1, DERL2, TWIST1, ZNF33B, BMP1, CDC37L1, MSTN, ZNF500, ARPC4-TTLL3, FBXW4, C3, ZNF320, TBC1D3G, TWIST2, SERAC1, ZDHHC2, TTC12, ZNF660, CRMP1, FTO, GLT8D1, SHISA2, PCDH18, PVR, OPN4, SSBP2, TNFAIP8, PPP1R13L, RBM47, SYVN1, TRPS1, SMARCA1, PITX1, DDX60, PRKACA, ARHGAP24, GOLGA8N, FBF1, YIF1A, PIM1, SFRP2, LAMP3, MED23, ATG16L1, CALHM5, P3H3, DCTD, APLN, CKAP4, HSPA13, MAP3K4, RSPH3, AP4B1, MS4A10, ZNF43, AP5B1, PARP3, MYADM, AHDC1, SCN11A, PYM1, ASF1A, SH2B1, ZFHX4, MAP1B, CEBPG, FMNL3, GOLGA8R, NCAPD3, DOLPP1, APOL6, PRR5L, DCAF11, ZNF677, TRIM8, USP42, OLFML2A, FAM180A, TMED2, CYB5D2, PCED1B, NCOR2, TOR1B, CEP126, ZFP69B, CACNB2, DSE, RGS9, ITGAV, KRTAP19-2, GNAZ, CCSER2, SH3BGRL2, STRN4, TRIM22, FAM3C, CFH, C16orf54, NXN, RALGPS1, SCG5, DNM1, RAB8B, VEPH1, WHAMM, FBLN7, CA12, CDK2AP1, SEC23A, PAPPA, BORCS6, MROH1, GAS6, TEAD2, BACE1, DDR2, WNT5A, TWF1, NLRP1, GOLM2, FLNB, TNNC2, NUMBL, RAET1E, A4GALT, NCKAP5L, PSD3, SCOC, RIPK2, HDAC3, MT1M, ZSCAN5A, CLIC2, PSG11, RASSF8, ZNF419, MLF2, SLC9A7, ZBTB5, MCEE, IL32, IL36B, ZBTB45, P4HA1, FIBIN, GNGT1, PAMR1, PRR16, MMP3, ZNF564, TMEM200A, CHI3L1, DPYSL2, STK33, FOXP1, LRRN1, CFAP46, UAP1, SYNE1, TRIM5, CALD1, NLRX1, TSPAN18, OSMR, INAVA, PKIA, FAM107B, IFT57, IL20RB, ARL16, TENM3, FAN1, CEND1, ZNF606, LRSAM1, SNAPC3, ULBP2, DEF6, SUCLA2, KRT31, SMAD5, HS3ST3A1, CD81, TLE4, ATP2B1, ZBTB17, ERAP1, ASMTL, FABP3, NOS1, GORAB, RTN1, UBE2L6, NEURL3, C6orf132, CCDC92, NMT2, ACYP2, TNFRSF11B, USP25, IDUA, SHC3, NRSN2, KIAA1217, UPK3B, PPIL3, KIAA1755, ARHGEF40, POU6F1, NFYB, PSMD5, MBD5, KIAA1328, KLC1, NHSL3, PLEKHG5, ALDH2, GFOD2, NEDD4, GALNT5, ADAM9, SOX11, TBC1D3E, PITPNM3, KAT5, CDC25B, BRPF3, BANK1, SLC7A14, DNAJB5, CAV1, UEVLD, SMIM3, MIER2, SMURF2, NBPF1, FADS2, PAQR3, FIGN, TRIM23, RBP4, CHRNB3, LIMS2, PPARD, KCNK6, DNAJC17, SLFN12L, CYLD, PON2, TRAFD1, SMIM14, MGLL, CCN2, BNIP1, NHERF2, PTPRF, COLEC10, GLI4, F8, RNF11, ZFPM2, BCL2L1, VASN, COL5A1, ADH7, KRT81, FZD4, AP3S1, RNH1, ATP2C1, USP17L23, SEC14L2, ULK1, APOL3, TENM4, TNFSF4, USP28, RHD, C2CD3, OLFML2B, KCTD4, ITGA5, GNA11, EMILIN1, ANK3, CYP1B1, PPIC, FHIP2B, NAPA, L3MBTL2, FRMPD1, CAMK2D, DDAH1, TPBG, SLC16A13, CD248, ORC3, GRAMD2B, KIRREL3, DMGDH, FKBP5, VCL, SYNPO, JUNB, HMGN2, PSIP1, KBTBD8, HMSD, TMEM86B, LDLRAD1, CTAGE6, RHOT2, DNAH10, TUBB6, CLSTN1, ARMC5, CFAP300, ETS2, PDPN, P4HA2, RAP2C, FRRS1L, TCP11L2, CHST15, ZBTB7A, DIO2, ARHGEF17, MT1G, BORCS7, RGMB, MOB1A, GRIA3, ADAM28, ZMYND19, PASK, NMNAT2, PTK2B, ZSCAN26, CDC42BPB, ACTG2, FLI1, PCYOX1, MICALL2, IL13RA2, SLC38A1, ZNF436, MFSD8, GFRA1, SFMBT1, HDAC2, IL6, NAB1, MEX3B, KIAA1586, PID1, NT5C2, AIDA, PUM1, MXRA8, OCLN, KLC4, KMT2D, TGFB1, GLIS1, JCAD, BNIP2, FLNC, HSPB3, STAC, SPOP, CMPK2, DNAJB4, PTGER4, RHBDL3, APLP1, PDIK1L, PACS1, WNT16, PEX16, ASAP3, PLPP6, ATG4A, RTN3, UBTD2, TFE3, GK5, FBXO36, TRIP10, NTNG1, EPHA1, PLAAT4, DCN, SSR1, BIRC3, SDF4, TPK1, TPCN1, EFEMP2, RBM10, CREB3L1, CYB5R4, OR51F2, ISL2, QSOX1, ACP4, POFUT2, TWSG1, RSPRY1, LHFPL6, PTPRN, ARHGAP23, DMPK, DIXDC1, ABI3BP, C1QTNF1, CSRNP1, PTK7, TMEM221, SDC4, FGD6, CCDC74B, TNFAIP3, BAD, RGP1, HTRA1, OR1C1, ARMCX4, BET1L, ZNF253, CCDC8, RBMS2, RELT, MEFV, CLDN5, MPZL1, SLPI, BSG, RWDD2A, VCAM1, ANPEP, PHYHD1, FN1, CSF2, NREP, RELA, PTGER1, PROSER3, MAST4, BMAL2, GLIPR2, MAP10, HCFC2, MYPN, KRT7, RIGI, TPGS2, KIR2DL4, DCTN5, BDKRB1, SRSF9, STOML1, ANXA7, ADAMTSL1, PRTFDC1, ZNF250, TPM1, ZFPL1, VSTM4, PTPN14, UBL4B, SMARCAD1, FLYWCH2, CCDC85B, ZBED2, TENT5A, ADGRA2, LIX1L, FKBP7, ADGRF1, ZNF707, PLPPR2, ECE1, JDP2, KLHL5, CPA3, LIMK1, ANKRD13A, NFKBIA, UBE2QL1, DENND4A, NMI, SRSF4, TSPAN2, LMO7, IL18, FAT4, LRIG3, MORF4L2, VEGFC, IQCE, TUBA3E, COL2A1, ATN1, YTHDC1, ZIC1, RAB30, CSF1R, GJA1, CITED2, ADAM12, FZD2, ARSJ, ZNF341, TNS3, PCSK7, PGM3, C1orf35, SPATA24, IGFBP5, MTF1, ZNF230, RTL3, SOX9, PRPF3, MAP3K7CL, LRCH2, ZNF346, AKR1C1, WFS1, PLXND1, GBP5, LRP11, ECHDC2, SYT1, ADAMTS6, INHBA, ZNF266, GLTP, UGP2, ZIK1, KEAP1, PCDH15, SBSN, CCDC74A, HOXD10, ATAD3A, HES4, DLG5, BSDC1, CPT1A, ZDHHC15, BICRA, SGCB, ZNF596, FAM171A1, SGMS2, ATP13A3, RARS2, RCN1, C1RL, FGF5, CSNK1A1, PRRX2, FADS3, WDR33, TRABD2A, IL1R1, FBLN1, IQGAP3, ZNF736, WWC1, DAGLB, F8A2, SLC25A37, ZIC2, NT5E, GADD45GIP1, ADAM17, BRK1, SQOR, STC1, JUN, CPED1, TPRG1L, ZMYND11, SLURP1, P3H1, ERP44, MAPK10, INO80E, SAMD11, CATSPER3, NFIC, THAP10, CCDC6, OGFRL1, FBRS, LTBP4, MAP1LC3A, TMEM158, EPHX1, ARFIP2, NR1D2, OAZ2, GORASP2, ARL2BP, PLAU, TNFSF10, CASP7, CYRIA, KRT18, SCARA3, SPC24, MMP19, ITGBL1, COL6A3, TCF15, DPT, APLP2, NACAD, STC2, LTBP1, RTF1, GPX3, NID2, IKBKE, ZNF418, SMAD1, HMGN1, ZNF415, C1orf52, BTBD8, TTC17, GFPT1, PDLIM7, TRAM1, AP2A1, LMO4, CCDC169, CLSTN2, WNT5B, CCDC152, LIPG, CYB5R3, TUBA4B, CEP89, MOG, AKT1S1, GLT8D2, RPS6KB1, IL15, F3, NABP1, IGDCC4, ZFP36L1, OR4D2, ADCY4, ID1, ADAMTS5, HELZ2, LOXL1, ILK, ITGA11, TNFRSF1A, RASSF1, RAB42, NECTIN3, NPHP1, RAB6C, ALPK2, CD82, MOGS, BMERB1, DUSP1, MAP3K5, GLIPR1, COL8A1, ZNF628, RUSC2, GPRASP2, SEC22C, ROBO3, GOLGA1, KRT80, VWC2, BEX5, FHL1, RMND5B, CHRDL1, HDAC7, IQSEC2, MYBL1, ADAM20, ADM, RASSF6, SNX33, OR51G2, PRSS23, SYDE1, MYL7, CDH4, NFIX, COL5A2, DDO, SERPINB8, OGA, TARM1, TBR1, ZFP3, KCTD9, TENM2, PML, EPPK1, AJAP1, SOS1, CABP2, ZNF23, ZCWPW2, ABCF3, KCTD11, NFIB, EVC, MAN2A1, ZSWIM4, SPIN1, GUCY1A1, NADK2, ZC4H2, JCHAIN, PAQR9, PLPPR4, PDZD2, MOB3A, HDAC11, ZNF75D, GLIS2, SORBS3, DUSP29, CASP3, CXCL3, ZNF282, DZIP1, VPS37A, TREH, RAPH1, PEX13, COPS4, RAD9A, ZNF347, RAB23, TTC39B, RRAS2, IL1B, PTPRK, PRRT3, ZFYVE19, NEK10, PRAMEF1, HLA-A, CCDC107, STK11IP, KCNT2, ZBTB12, OR4A5, AP2A2, TBC1D3C, PAF1, POLE3, GNAT1, TOX, CNN1, SMAGP, NFASC, PHF1, WNT7B, PDLIM5, STK38, CREB1, PALM2AKAP2, VGLL3, TCEA2, NDNF, DUSP2, SMG6, ASL, SEC24A, ZNF565, HECA, VSIR, ADAM32, TAGLN2, PRKCA, ENPP2, DNAJC24, GPC1, HYDIN, SETD1B, ANKAR, C6orf58, TGFB1I1, COL8A2, ZNF143, FUT8, EPHB3, ATG5, NPHP4, PACS2, DCBLD1, MYL6, CSAD, TNFRSF10D, INSIG1, CDC42EP4, OTOGL, ARHGAP22, CDH23, SAMD9L, ALCAM, ZNF469, PLCE1, TEAD3, SERTAD3, TBX15, SUSD1, PURA, EHD2, TCF3, FZD1, COXFA4L2, BCKDHB, FGF7, ALDH3B1, CD24, ARHGEF7, WDR73, CDH11, EFNB1, BDNF, TMEM132B, HSF1, TSHZ3, MDFI, UBC, JAK1, GLIS3, NTN4, JAG1, TBCK, AXL, GADD45B, AGO3, GREM1, ABCC3, ELAVL2, ZSCAN9, BEX1, TSSK6, HCN2, ADAMTS2, AMPD2, ZNF205, CDT1, MGAT1, CLCF1, GABRQ, ZNF711, LAYN, COTL1, ADAMTS14, SSPN, OGFOD1, PALLD, PTPRN2, EIF5AL1, ADAMTS12, ELP4, ZNF793, ELOF1, TANK, KLF10, RIN3, OPCML, MOCS1, CH25H, MXRA7, DENND5A, EDF1, SH3RF2, C3orf18, PTN, SCN4B, HIRIP3, H6PD, HUWE1, ZNF682, SARNP, PTGR1, PTPN21, MAN1A1, CACNA2D1, TRPM2, TMEM106A, PLOD2, CCZ1B, IL12RB1, SPOCD1, CAPZB, PIGV, IER5L, SLC9A9, ZNF653, PDCD1LG2, GOLGA2, PAQR5, FILIP1L, CLGN, KCNE4, GPHA2, RPS6KB2, ASPH, SPTA1, CSF3, DNAJB6, RNF217, ACE, SMAD6, CHST2, ADA2, EPHB2, MYLK, SMAP1, TSPAN5, MFAP4, CCNL2, SPEG, ALOX15, PSKH1, BCOR, AKIRIN2, FSCN1, NCOA7, KCNK2, NEO1, ARIH2, LOX, TNFRSF9, NEXN, OASL, CDH6, SYNC, NRXN2, RGS19, GNE, S100A16, RAB11FIP5, MSS51, ACTA1, NTF3, EGFR, PDGFA, FLNA, ARRDC3, S100A6, PPP1R3G, PTGER2, B4GALNT1, RSPO3, PTX3, B3GALNT1, IRS1, MTSS2, H3C11, UCP2, IL31RA, C1orf174, FBN1, CHST14, SLC43A2, PBX1, TBC1D3, POSTN, FUCA2, PLIN3, PTHLH, SYTL3, IFT70A, ACTC1, MAGED1, RORA, ZBTB47, MAPK6, DRC10, TP53I13, TMEM44, PGM2L1, RAET1L, NKD2, MT1HL1, IFNGR1, CLDN11, GNB1, AMIGO2, ODAD2, MGMT, NUCB2, PLA2G15, RABL3, ZNF514, CDK14, SELENOS, MAP1S, DUSP8, SCUBE1, RAB3B, ATP8B1, ZMYM1, TMEM37, ACOX2, ZNF605, NLGN2, FBXO27, BCL10, DPP9, PLXDC1, CDC42EP1, MANSC1, TMSB4X, GOPC, PCOLCE, TTLL11, CDK7, BMP5, TACC1, TSPAN9, DBNDD2, EPGN, ARL6IP6, IFIT2, TCIM, COL6A2, NOL4L, ZNF135, EML1, TUBB2A, ASS1, PJA2, BCL9L, TUBA4A, SGIP1, KDM5D, TAGLN, KRTAP1-5, SPDL1, ZNF791, TMEM45A, JHY, ZCCHC8, CD99, SEMA3C, EID2B, CAND1, ADRB2, UBE2Q2, ANKRD35, DPYSL3, ZSCAN23, AIRIM, SEC24D, STEAP2, IKBIP, ZNF506, ARHGEF28, TMEM165, OR56B1, ALDOC, EXT1, NMU, PRDM1, CCIN, ZNF724, SYNJ2, TCAIM, LTBP2, SH3PXD2B, ZNF747, LENG8, ZNF730, ZNF823, SLC35E4, YIPF5, AHNAK, ADAMTSL4, TUFT1, TMEM25, TMCO4, AR, KDM8, MCUB, SLC9D1, ZFP36, TMEM237, DPF3, CFAP91, VWC2L, CHIC2, TRAIP, PLXNA3, COL4A1, SOCS1, ARL4D, CYS1, CMKLR2, WDR44, ZEB1, CLCC1, CLMP, MEGF6, SDK1, CCN1, KCTD21, CFB, HECW2, TINF2, DAP, FGF2, TPM4, NBPF26, SP1, LARP6, USP17L15, RAP1B, TMEFF2, ERRFI1, CHN1, TTC7A, RASSF9, RAB27B, ZNF404, PIK3CA, SLC10A3, GSTA1, FOSL2, PER2, BMPER, NUP107, IGFBP6, SAA1, DTX2, FGFR1, SEMA3F, RECK, SH3RF1, TMOD3, MTMR3, RASA1, FAM13B, RECQL, SPACA6, PPP3CC, CNN2, LRP1, ST6GAL2, ALDH1L2, NAV3, DENND2A, SCAMP1, METTL15, HGF, GRIPAP1, GOLPH3, GBP3, KLC2, NBPF9, EFNB2, PRR14, PCID2, MTO1, PAM, PDE1C, HACD2, BOC, MAP1A, CABLES2, OCIAD2, SKI, ZNF93, TSLIG3A, MAPK7, OR14I1, PLIN2, NUAK2, CLTB, TRPC4, BPNT2, ZNF574, MXRA5, LRRC75A, CCDC89, COA8, BCAT1, SYNPO2, PKP2, PRICKLE1, DTWD1, SPHK1, OR5P2, ZBTB4, ZHX2, VPS37C, PSG5, GPR173, TLN2, TRIM64, CEP43, UBE2H, CALCOCO1, NRG1, RAB41, SERINC1, WTAP, SLC44A2, ZFP82, HRCT1, GNA12, CST6, PLXNA2, IGFBP3, PEAR1, LEP, VNN1, FBXO30, ZNF239, ULBP1, SFXN5, BDKRB2, CPE, GOSR1, VEZT, FAIM2, G0S2, TIFA, CNRIP1, SEMA7A, ZNF202, MAML2, MAGI1, FOXL2, MN1, CD274, ARHGEF10, CABCOCO1, ARID5B, CAPZA2, PLAUR, RRAS, FAM114A1, UCHL1, MPP3, ZNF385D, NTN5, NOVA1, STX4, DUSP7, DDAH2, PDPK1, HRH1, CDH13, LMAN2L, RARRES2, TMEM79, SRGN, PDGFRB, UNC5B, RGS3, PAPPA2, RGS4, SRR, SNAPC4, PEX14, NFIL3, LGALS1, GTF2IRD1, KRT19, IRF1, PARVA, SLC38A4, PDE5A, LRRC49, PPM1F, TBL1X, EPB41L1, B4GALT7, PCDHB12, BRINP1, SPSB3, CNOT8, ID3, SLC16A2, AKAP10, ZNF671, PPP3CA, RAB6A, GPT2, SLC2A5, EGR1, PLXDC2, SCRN1, TGFBI, KDELR2, AFAP1, STX17, SLC25A25, KITLG, SERINC2, PLCH2, CCBE1, PLA2G4E, ADAMTS16, RNF38, TBC1D2, ZIC5, SFN, PCCA, AP2M1, GBP4, MLLT1, CCDC148, RFX8, AOX1, ASB3, NTM, PRR15, DYNLT1, ANO8, ARF4, DNALI1, PDGFC, NDOR1, SLC16A7, ANK1, EDN1, SH2D4A, DST, FOXG1, RAB8A, ITGB4, TRIM59, GNAI3, HSD17B2, BBLN, TMEM154, WIPF2, CRABP2, DLG1, HERPUD2, ZNF699, STARD9, VPS9D1, HEG1, LIMS1, KIFBP, ZNF281, PRDM11, GCNT1, PLPP5, ANTXR2, FKBP8, HP1BP3, OTOS, CP, BAG2, PRAMEF10, ARF5, ST6GALNAC6, MT1E, SUN1, TMEM178A, B4GALT1, FCGBP, NBPF11, HOXA11, TIA1, CLN8, CLCN4, ZNF610, MRC2, SLC10A7, CALCOCO2, BCAR1, SH3GLB2, GTF3C4, CNIH2, GALNT10, ZNF213, TMEM80, IGFBP4, TMEM63C, JAM2, GINM1, AGPAT4, MMP2, TBC1D3L, GLRB, MICAL2, SERPINE1, SEMA3A, SLC41A2, RASSF5, TOPORS, SCN1B, PGBD4, UBA6, H3C13, PORCN, EDNRA, LRRC61, CASZ1, WDR81, MCU, SIPA1L3, MAB21L1, GCNT4, ACTN2, SLC26A8, UBE2R2, PAX6, AKR1C3, NRBP1, FAM120C, SEC13, CCHCR1, IL1A, ARHGEF6, GEM, BGN, INHBB, WNT3, REG1A, RTL8B, IQCF5, C2orf42, AGBL5, PLRG1, TRIM34, CXXC5, RBM7, GPR176, BRD3, ADGRL3, FBLIM1, CRIM1, MUC1, PGLS, ARRDC1, PANK4, PPME1, USP40, SPATA45, ZNF772, OR5B3, NGEF, OPTN, SLC8A1, FAM193A, ANKLE2, ARMCX2, GBE1, AVIL, SCYL1, RRAD, ZMAT1, HBEGF, BMP4, CDH2, CUL9, CCL26, EFHC1, CDC50A, TRAPPC13, CD70, LILRB4, MIDN, HSPB6, EPAS1, NLRP10, EMD, LRIG2, TNFAIP2, NKX6-1, SYNDIG1L, SHISA3, AGTR1, SLC2A1, NCKAP1, SMAD7, AIG1, TMPRSS12, S100A2, OR4K17, AKR7A3, DNAH5, F2RL1, UBQLN2, SHROOM3, PRPF40B, SPTLC3, BEND6, TSPYL4, VEGFA, HIVEP1, SVEP1, CYP20A1, SPATC1L, SIN3B, PRDM8, POU2F2, HDGF, IQSEC1, SLFN13, OR4X1, PTGFR, SMAD9, EPHA5, SPAG4, DNAJC10, PNPLA2

Column: 12967_2024_5040_MOESM2_ESM.xlsx-Table_S9-Cluster_5
Genes (1293): PNPLA6, POLD2, RAB33B, RPL7L1, QRSL1, PDIA4, ATG9A, TAPBPL, BCL2L14, ESD, HNRNPUL2, YLPM1, WDR41, REXO4, AP1M1, FHL3, CALR, BIN1, PTK2, TTC28, PRR11, PCDHB3, SIK3, TSPAN4, CNOT7, OSBPL5, CEP97, DHFR, ITCH, PHLDA1, PANX1, LRRC28, SNRPA, PTPN23, PDXK, SCN8A, SIK1, TRAM2, DDX11, ARCN1, PRR7, TOMM40, ZNF460, FUBP3, SHKBP1, SLC25A52, UBR3, TJP1, AHNAK2, SAV1, FOSL1, TCEAL3, CTDSP2, ING3, WBP1L, CDC42SE2, PFKL, FAM20C, CELF1, ACTR1A, KIF1C, RIF1, COX18, TOP2A, CHD8, XRCC5, CCNF, HAPSTR1, AAK1, PLAA, EXOC4, SPEN, GTPBP1, KIAA1191, ACTB, FCHO2, ZDHHC3, SNX7, CAB39, HIPK1, HNRNPUL1, PPP6R3, ACACA, PSMD3, C11orf68, DNASE1L2, LY6E, FOXB1, DNPEP, KCTD17, SLC4A2, AP3B1, MSRA, PPP3CB, RUSF1, ZNF501, RASGRF2, TNC, PRRC2B, GANAB, GSTCD, ZYX, PLEKHA3, WTIP, PRMT6, BACH2, COLGALT1, SRD5A1, PHF3, KIF13A, ITFG2, ALDH16A1, NDUFA10, CLPP, PHKB, LMBR1, TACC3, COPA, GSTM2, CRK, PPP2R5B, CTPS2, FPGS, NUDT6, NUB1, FBXO10, PCM1, FASTK, CCS, NSD1, PPFIA2, ASCC1, RAVER1, SEC22B, GRWD1, ATG2A, VAV2, GNL1, TCEAL6, H3C6, DENND2B, TADA3, DENND6A, SLC52A2, SLFN5, MED21, BPGM, SLC35E3, GPS1, GRIA1, DNAJC9, CEP164, FBXO31, YARS1, SRPRA, POLR2E, NDUFA8, ZNHIT6, WDR82, RRP36, ERGIC1, DCAF10, YBX1, TCF19, PAWR, MAPKAP1, SCARB2, C6orf62, AKT2, POLR3F, CDC42, PIP4P1, COL1A2, GINS1, RNPEPL1, PRAMEF9, IL17RC, CDHR3, GPR137, KIF2C, RAB28, XPO6, PIP4K2A, SSRP1, MBD3, EIF2AK1, STX5, RRBP1, KAT6B, SYNE2, PPP1R16A, SCAF1, MAP4K5, MRPL49, TRABD, EPB41, P3H4, CCDC90B, MYOF, ENG, ZFR, HEATR3, SIL1, NAA35, USP12, MLXIP, DBN1, DAB2, QRICH1, PXDN, TJAP1, CEMIP2, PCNX4, SMG1, ZNF583, BLOC1S3, ASF1B, UBAP1, WBP4, FBL, SAR1B, DHX16, GLG1, MARK2, DGKD, TNFAIP1, SYK, CDR2, TCEANC, SERTAD2, SURF1, PCDHB14, VHL, SERPINH1, SPOCK2, LAMB2, FAT1, GMPPA, REEP2, TWF2, ZNF552, ZMIZ1, TADA2B, MYBBP1A, SLC35F4, GCLM, METTL16, FTH1, ZNF428, DNAL1, NMT1, GADD45A, PPDPF, ARHGAP1, NCDN, HNRNPA0, VAPA, ZNF835, CAND2, WARS2, ZNF587, SERTAD4, CPTP, RUNX1, PHF19, ASCC3, NDUFA6, PCDHB10, RUFY1, DENND3, XPO1, MLLT3, ADAR, TOR4A, TUBB, HGSNAT, ZNF300, TMED9, CD46, LAMC1, TUBB8, ASB6, BIRC2, CACFD1, TMUB1, RNF187, LZTR1, TNIP2, SLC39A7, GINS4, SNRNP70, EZH2, UVRAG, TNFRSF12A, ATL3, GDI1, ANO6, PCDHB5, NDST1, TNPO3, YWHAG, B4GALT2, CYBC1, STAG1, LIFR, IFNGR2, NNMT, KIFC1, TAF15, CSMD1, CLASP2, CSNK1G2, LRRCC1, EEFSEC, SRSF6, MCCC2, SLC25A22, STAM, GNPNAT1, CRKL, MAP2K1, EHBP1L1, NASP, RHNO1, FKBP9, ATP11C, MYO6, APTX, TSC1, TPX2, MAU2, SBNO2, CORO2B, SLC2A6, PIP5K1B, RHOU, SF3A2, DMWD, CDC20, SLC16A1, WDR45B, COPB1, SRSF3, BTBD7, MBNL1, NIBAN2, ZNF384, PTDSS1, CHRAC1, LNPEP, EDC4, TNRC6B, DRC4, ACTR3, CTSB, OBP2B, CIC, FEM1C, FKTN, TAF1, CD151, CDK2AP2, PNMA1, FAAP100, ATAD3B, LIPA, ABHD17B, CHST12, FOXK1, KIAA1549, CDCA2, SLX4, ABCC9, ZBED8, TUBG2, LRP10, ODF2, TRIP12, RBM14, FIBP, POGLUT3, HNRNPH1, DCTN2, DAXX, DDX23, PTBP2, ACO1, DPY19L1, SMIM8, SET, NBPF15, GTF2F1, TGM1, TBPL1, ARHGEF12, SLC35D1, PCBD2, RANBP1, PCDHB4, TNPO2, TSLIG3C, CHFR, CNPY4, H2AX, STK11, HYCC1, ILF3, USP3, OCIAD1, KPNB1, EPN1, ZBTB44, HNRNPU, ACP2, PLEKHA2, MAPK14, NAA40, MPRIP, NAGS, GNS, USO1, TMEM169, YAP1, PPP3R1, BCL6, FANCC, CHMP4B, F10, RBBP9, MICU1, ARHGAP17, SLC12A4, GOLIM4, EGLN2, HDAC4, SRP72, RTL6, BAK1, MAT2B, NELFB, PITPNA, RAB40B, POLD1, SIAH1, ARID1B, MORC2, SERP1, WRN, RAD23B, XRCC1, LLGL1, RPL12, BCLAF1, SIX4, IPO9, OCRL, LARP7, POGZ, NSF, OXCT1, SKP2, GNB4, PPIB, CHPT1, TCERG1, SNAPC2, RHOG, CENPL, APBB2, SLC25A51, RAB35, PCDHB13, NKIRAS2, NCSTN, BBX, RFX4, BIVM, GALNT2, PCDHB2, RPS25, NUCKS1, SLC8B1, COPS6, INAFM1, SUN2, GNAI2, PTPA, NECTIN2, PIMREG, ACHE, FBXL6, SLC75A1, PGS1, ZNF142, TAPBP, SMYD5, MFAP3, CRIPTO, JAK2, NUMA1, RTN4, ZFP36L2, ABL1, EEF1D, UBE2G1, KDM2A, PRPF19, KDM4A, LSM6, RAB2A, C18orf54, CHPF, CPSF6, SLC36A4, SGPL1, C6orf89, ZNF703, EXT2, LAP3, KIF23, USF1, MAML3, ZBTB18, RPL14, PIGO, STX2, KCTD10, TFRC, TSC2, EFNA5, SH3GLB1, LRFN3, WNK1, NUP88, LRRC8A, PIN1, BTBD9, PREB, FAM53C, PLD2, VARS1, FCF1, CCDC34, NINL, RPS15, NR2C2, MGST1, DYNC2I2, TMEM250, JADE2, DYRK1B, RFC3, H2BC13, VPS33A, THRAP3, TNKS, PUF60, FICD, CRLF3, PRPF6, ELF1, PKP4, PTPRD, DDB1, CDKAL1, NR2F6, ZBTB7B, ANKRD29, FAM177A1, RSBN1L, DTD1, CAT, PCDH10, SH3GL1, ARPP21, LPAR1, PLK2, PRXL2B, ZFP30, SLC38A12, MBOAT7, SLMAP, TBC1D9, POFUT4, FCHO1, SLC35A4, NUDCD3, CLOCK, SETD7, EI24, TGOLN2, FLOT1, DOK1, TM9SF1, TRNAU1AP, TMEM120B, PRKD2, TBL3, PRRX1, RAF1, DLGAP4, ZNF805, UBA5, RHOC, GNB2, THBS3, ZYG11B, SLC30A9, PPP2CB, SBF1, TGFBR1, NPM1, POLR1E, MED16, SMAD3, ANLN, GET1, LEUTX, MYPOP, HLA-B, MAF1, ASB1, MYEF2, ZKSCAN7, SETD3, SARDH, NUDCD1, PTGES2, SIM2, U2AF2, HIPK3, RNF152, ARHGEF1, SIGMAR1, PCDHB9, CRIP2, DUSP16, DHX34, ELK3, CARMIL1, MTA2, NALF1, PADI1, HDAC9, OSTM1, UBA1, ARHGEF2, FBXL5, CORO1B, YEATS2, SCARF2, NCBP3, APOBEC3A, RACGAP1, PPP4C, PTPRG, CRELD1, PRAMEF4, RBM3, ZNF543, RAB1B, RAB43, THADA, PI4K2A, ERCC2, IER5, KIF18B, TMUB2, INPP4A, FAM156A, ZNF534, HLA-C, NBPF19, ZNF71, ACD, PTPN13, FAM133B, PNPLA7, SLC25A1, EPHB4, ZNF852, OGFR, KIF22, MSANTD2, MAP3K19, ZNF98, CCDC102A, RRM1, MYH9, PTCD2, RNF4, FANCE, MED17, PRMT1, GAS2L1, FBXO8, PXDC1, SCRN2, SGTB, SAMD8, LCORL, BRMS1, ZMIZ2, AGPAT3, BTBD2, LDOC1, KIF1B, OGFOD2, FANCG, LTBP3, ZNF280D, ITPR3, EIF4H, TAF6, GPR75-ASB3, SDHAF2, VPS8, FBXW5, INIP, TIMM50, JSRP1, ZNF319, SMYD3, CD44, ALDH1A1, VAMP7, BUD31, RNF216, WWP1, PEA15, FAS, PLS3, SLC35C1, ZNF844, MED20, IRAG2, SLC22A17, BAG6, FERMT2, TRIQK, SCAPER, ATP9A, APEX2, TXNDC15, P4HB, PRR33, MTMR9, CDC42BPA, TXLNA, TMEM167A, OBSL1, TRIT1, CDK6, SPATS2L, CDC42EP3, VIM, TUBA1A, NSUN3, MYO1C, PLAC1, PGRMC2, GALK1, DENND4B, SPARC, ZNF354B, PI4K2B, REEP4, SPOPL, CENATAC, IL13RA1, SPTAN1, ZC3H7B, DPAGT1, ANKRD13C, PCIF1, RNF167, TP53I11, PPP2R1B, DLC1, ZNF846, FSD1L, DEFA4, H1-10, FEM1A, GPAA1, SAFB, ZC3H3, PLEC, MLKL, CNEP1R1, HIVEP2, MEPCE, PADI6, PIDD1, CCNG2, AMOTL1, LAPTM4A, ARHGAP35, HADHA, KDM3B, AURKB, FAM174B, THAP11, CCDC61, ATP1A1, VPS11, POLR2A, USP9X, VCP, TAF13, DBF4, TEX261, DUSP18, PSMC3, THOP1, RFESD, CAST, RNF220, GTPBP6, RPS6KA1, ANKFY1, PBX2, CERS2, UPRT, ZC3HAV1, KPNA3, SOX4, STK25, DENND10, CCNA2, SCNN1B, SENP5, CTBP2, RERG, RIPOR1, ANKRD52, HNRNPM, ZACN, HSPA5, TSC22D4, SCP2, DDX60L, INCENP, SMC1A, IFT46, FXR2, ERBB4, FOXD1, USP24, ZSWIM9, OSBPL1A, NUCB1, KAT2B, SLC39A10, DYNC1H1, IKBKB, CALM3, XPNPEP1, PEX2, PTPN2, MEGF8, PAPOLG, ZNF573, TADA2A, NMRAL1, SACK1H, RASA3, NAGK, NAGLU, CYFIP1, SLC37A3, TRIM44, SHARPIN, RNF40, USB1, DRAM1, ARMC6, TBC1D9B, MTBP, NCLN, CC2D1B, OGG1, ABHD17A, IFNAR1, ACTN4, PPP2R3B, SRPX2, R3HDM1, BRAT1, PPP2CA, TMEM259, CTDSP1, TNS2, UHMK1, NEK2, RNF126, NCAM2, MAPRE1, MYO9B, RAB11B, ZNF234, EHMT2, UBE2W, ZNF780A, EXOC8, TTC1, RC3H1, ALKBH5, ABHD18, NAP1L1, TCIRG1, AGGF1, PIP5K1C, TUBA1C, RFK, TMEM214, PKM, ARFIP1, CORO1C, FAM111A, AGFG2, OTUD4, RNF141, SIPA1, LONP1, ZNF526, NCAM1, KIAA1143, SUGP2, SMG5, TM2D1, TRPC4AP, SCAP, ACSS2, SRF, KIF18A, TRPC1, ANAPC2, URGCP, SQSTM1, APBA1, OGDH, LMAN2, ABCC1, EZR, TIAL1, GRN, CKAP2L, RANGAP1, ZER1, TMEM129, RPL36A, KIF20A, GPX8, AGRN, CHST11, ANO10, CNOT3, RFTN1, OXSR1, WDR1, RAB21, RBM4, PRCP, PPP2R5C, SAG, DHX35, ADD1, OPA3, SDC1, HNRNPD, PCDHB8, RNF185, SURF4, CDK9, ZNF141, DEDD2, LRP6, TTPAL, TGM4, HNRNPCL1, ILF2, CNTLN, TUBB4B, MYDGF, ZNF638, PAFAH1B2, GTF3C5, SLC33A2, FBXL18, ZZZ3, PLCB3, DYNLL2, ITGA3, HIBADH, ALDH3A2, OTUD5, SURF2, DUS2, CHST3, CHMP7, MKRN2, GATC, CRAT, NOTCH2, KDM5B, SNX15, ECPAS, CPNE7, DNAJC11, PHF20L1, HMBS, MARVELD2, EVI5, HLTF, SART3, KMT2B, NRP1, RAB40C, UBE2J2, KIF15, EPHA10, USP13, MTFR1, SURF6, WASHC4, TMEM47, NOC4L, PIGG, CBFA2T2, ZBTB6, INPP5E, MED13L, MED27, LPCAT1, VOPP1, SMURF1, INPP5D, ANKS6, ARMC2, CCNJL, C12orf75, KPNA6, IL6ST, ABCD3, PDE4DIP, USP34, NCEH1, TMEM181, ZNF358, NUDT11, TIGD2, VWA1, CTXN1, GUCY2C, ZNF568, RELB, KIRREL1, ENTREP3, TOM1L2, RAI14, UBE2S, NF2, PICALM, EIF2S2, STRN3, GTF2E2, PPM1B, ZNF625, RING1, MAP2K7, GMPPB, SSBP4, GRB2, KIAA0513, XYLT2, ZNF354C, FRS2, DNAJC14, BAZ2B, PSMC4, MAP4, CNPY3, FEZ1, CD99L2, GCC2, CASKIN2, ZNF532, CRAMP1, CAMKK2, PIEZO1, CDC73, PHLPP2, ZNF678, EPHA2, ATXN2L, PEF1, CDK12, SLC38A10, CHID1, PSMD2, SKIC2, EIF5A, MATN3, DACT1, TMEM102, RCC1L, CDIPT, PCDH9, NCAPG2, ELFN2, CAPN2, CCDC124, KBTBD4, SIK2, STT3A, CBX6, MAGT1, NADSYN1, WSB1, WDR13, PRKAA1, ZNF721, SLC25A29, HGS, SHC1, CDK5RAP3, MGST3, NDC1, RPS4X, TMX4, COPB2, SHISAL2A, PCYOX1L, ACIN1, INPP5A, ANXA2, CUL4A, PTPRO, BTF3, PHGDH, VCAN, SOX5, CNTROB, SKIL, WLS, SLC27A1, FCHSD2, CFL2, ACTR2, CACTIN, ATXN7L3, AFG2A, PRXL2C, STIP1, SLIT2, TMLHE, AP1S1, PDLIM1, SPRED3, PCDHB7, TRAK2, CDKN2C, C1S, GSDMD, RASSF7, HNRNPF, OTUD6B, MCFD2, ZNF777, CHD9, TBC1D25, ANXA1, NUFIP2, SLC2A8, ABCD1, KATNAL1, THBS1, AXIN1, MGAT4B, SETBP1, CTNNA1, ECEL1, ZNF776, CCND3, SAMD4A, INTS1, MCPH1, FDXR, RARG, LMNA, PRPF8, FBXW2, NCAPD2, TRAPPC10, NCOA3, ZDHHC18, KIF5B, PSMD12, HYOU1, RUVBL2, PHACTR2, PGRMC1, USP5, SLC12A9, ARHGAP11B, LASP1, GXYLT1, ALG13, IRX2, OS9, PODN, NUAK1, MELK, SUFU, RUMY4, MAN1B1, STAT5B, PRRC2A, PXN, CTBP1, NAT10, LUM, TPRA1, ENC1, SPRY3, RAB12, FZR1, PDS5B, WNT9B, RTL8C, HRAS, ELF4, ZNF546, SRGAP2B, FAF2, YEATS4, EOLA2, MBD1, TBC1D13, TTC23, SPTLC1, ETFRF1, C1R, HASPIN, PIP5K1A, IPO8, ZNF329, APLF, KCTD2, CIRBP, KMT2A, MED12, ZNF502, ATOSB, RETREG2, EIF3E, ST3GAL2, TAX1BP3, CEP72, LSM4, LIMA1, BIRC6, CSNK1E, TRIM27, ITSN1, SEC61A1, RBM42, MSI2, CAPNS1, TMPO, RC3H2, CMIP, CTDNEP1, CHTF8, MIIP, RIN2, NR1H2, ZNF562, LYNX1, PPA2, HDLBP, ROCK2, PHF23, PRKAA2, TSR2, LRIG1, NPLOC4, TELO2, FEZ2, H3C7, TSPO, SMPD4
